Paper: PMC10916191
Source: Rummagene, which extracts columns of genes from supplementary tables. Genes are given as human symbols even where the study used another organism, and not in the table's order.

Column: 12864_2024_10118_MOESM1_ESM.docx-1-Antibody_Name
Genes (9): ACSS2, BAX, CD36, CDK4, CDK6, CPT1A, FABP3, IFI27, PCNA

Column: 12864_2024_10118_MOESM1_ESM.docx-3-Gene_Name
Genes (10): CSF3, GRM2, HKDC1, KATNAL2, KCNJ16, KLHL14, MAK, MMP10, NR1H4, OTOGL
